Gene lists read by software from the paper's tables and supplementary files (Rummagene). Names were converted to human gene symbols, whatever the organism studied; row order is not kept.

Genes (8): IL18, CCL5, IL4, IL10, IL17A, CCL2, CCL3, IL6
Column: 41586_2024_7426_MOESM1_ESM.pdf-0-Molecule_pg_mg-1_protein; 41586_2024_7426_MOESM4_ESM.pdf-8-Unnamed_0

Genes (7): IL18, CCL5, IL17A, CCL2, IL4, IL6, IL10
Column: 41586_2024_7426_MOESM7_ESM.xlsx-Fif_4d-Non-adhesive_interface

Paper: PMC11168934
